Gene lists read by software from the paper's tables and supplementary files (Rummagene). Names were converted to human gene symbols, whatever the organism studied; row order is not kept.

Genes (14): CDKAL1 ABCC8 CDKN2B ADCY5 NCR3LG1 SRR PPARG KCNQ1 CDKN2A KCNJ11 TCF7L2 WFS1 SLC30A8 HHEX
Column: 125_2012_2815_MOESM3_ESM.xlsx-Sheet1-Unnamed_14
Caption: diabetes CpG-SNPs (Table 6). The 295 LD SNPs can be found in ESM Table **3**  (XLSX 49 kb)

Paper: PMC3622750
